Paper: PMC4751620
Gene lists read by software from the paper's tables and supplementary files (Rummagene). Names were converted to human gene symbols, whatever the organism studied; row order is not kept.

Column: v1.xml-Table_2-Nearest_Gene
Genes (46): RAD51B FOXQ1 LGR6 CHEK2 SUB1 CCDC88C DNAJC1 NRIP1 EXO1 TGFBR2 MRTFA OTUD7B TET2 SETBP1 CDCA7 RANBP9 BARX2 MDM4 ADAM29 TEFM FTO LSP1 RNF115 ZMIZ1 ATXN7 PDE4D PTHLH HNF4G PEX14 ATG10 NTN4 MARCHF11 SLC4A7 INHBB RAB3C EBF1 AKAP9 ANKRD16 CHST9 OSR1 TOX3 CDYL2 TCF7L2 RIN3 CBX8 KCNU1
